Paper: PMC12102184
Gene lists read by software from the paper's tables and supplementary files (Rummagene). Names were converted to human gene symbols, whatever the organism studied; row order is not kept.

Column: 41467_2025_60122_MOESM1_ESM.pdf-0-Animal
Genes (5): RPS17 RPS20 RPS25 RPS28 RPS29
